Source: Rummagene, which extracts columns of genes from supplementary tables. Genes are given as human symbols even where the study used another organism, and not in the table's order.

Genes (8): FER1L6, HOXD10, IFNA1, PSG5, SLC5A5, SLC5A7, SOX2, TFF3
Column: 41598_2024_Article_61839.nxml-Table_3-Genes

Paper: PMC11094162
